Paper: PMC4482623 (part 20 of 41)
Source: Rummagene, which extracts columns of genes from supplementary tables. Genes are given as human symbols even where the study used another organism, and not in the table's order.

Column: pone.0130743.s007.xls-Top_5-Unnamed_2
Genes (811): AATF ABCF1 ACIN1 ACTB ACTL6A ADAR ADNP AHR AIRE AKAP8L AKT1 ALB ALDOA ALK ALYREF AMFR ANAPC7 AP2A2 AP2B1 APP ARID1A ARRB2 ASH2L ATF2 ATF3 ATR ATXN1 ATXN2L ATXN3 AUP1 AXL BABAM2 BAG1 BANF1 BARD1 BAZ1B BCAS2 BCL3 BCL6 BCLAF1 BCR BLM BLNK BMI1 BMX BOP1 BRCA1 BRCC3 BRIX1 BTK BTRC BUB3 CAMK1 CAND1 CARM1 CBL CBLB CBX1 CBX3 CBX4 CBX5 CBX8 CCAR2 CCNA2 CCND1 CCNE1 CCNT1 CCT2 CCT3 CCT4 CCT5 CCT6A CCT7 CCT8 CD44 CD81 CDC34 CDC5L CDK5 CDK6 CDK7 CDK8 CDK9 CDKN1A CDKN2A CDT1 CEBPB CENPA CHAF1A CHD3 CHD4 CHEK2 CHFR CIRBP CLK3 CNBP COIL COMMD1 COPS2 COPS3 COPS4 COPS5 COPS6 COPS7A COPS7B COPS8 CPSF1 CPSF2 CPSF6 CREB1 CREBBP CRK CSE1L CSF1R CSNK1A1 CSNK1E CSNK2A1 CSNK2A2 CTBP1 CTCF CTNNB1 CTNNBL1 CUL1 CUL3 CUL4B DAB2 DAXX DAZAP1 DCAF1 DCAF7 DCTN1 DDB1 DDB2 DDIT3 DDX1 DDX17 DDX18 DDX21 DDX23 DDX24 DDX3X DDX42 DDX5 DDX56 DEK DHX15 DKC1 DMAP1 DNMT1 DNMT3A DNMT3B DPF2 E2F1 E2F4 EBNA1BP2 EED EEF1A2 EEF2 EEF2K EFTUD2 EHMT1 EHMT2 EIF2AK2 ELAVL1 ELOB ELOC ELP1 ENO1 EP300 EPAS1 EPHA2 EPOR ERBB3 ERBB4 ERCC6 ERCC8 ERG ETS1 EXOSC10 EZH2 FAF2 FANCD2 FAU FBL FBLN1 FBXO25 FGR FKBP3 FOS FOXO3 FTSJ3 FUBP1 FUS FXR1 FZR1 GAB2 GADD45A GAPDH GATA1 GATAD2A GATAD2B GEMIN4 GNB1 GNL3 GPS1 GRB10 GRK2 GSK3B GTF2B GTF2F1 GTF2I GTF3C1 GTF3C4 GTPBP4 H1-1 H1-10 H1-2 H1-3 H2AC20 H2AC4 H2AX H2BC21 H3-3A H3-4 H3C1 HCFC1 HDAC1 HDAC11 HDAC2 HDAC6 HDAC7 HDAC8 HDAC9 HDLBP HECW2 HERPUD1 HIF1A HIPK2 HMGA1 HNF4A HNRNPA0 HNRNPA2B1 HNRNPA3 HNRNPAB HNRNPC HNRNPCL1 HNRNPD HNRNPDL HNRNPF HNRNPH3 HNRNPL HNRNPM HNRNPR HNRNPU HNRNPUL1 HNRNPUL2 HP1BP3 HSF1 HSP90AA1 HSPA1A HSPA4 HSPA5 HSPA8 HUWE1 IGF1R IGF2BP3 IL6ST ILF2 ILF3 ILK ING1 ING2 INSIG2 IPO5 IQCB1 IRF3 IRS1 IRS2 IRS4 ISG15 ITGA4 ITSN1 JUN KAT5 KCNA5 KDM1A KDM5B KHDRBS1 KHDRBS2 KHSRP KIT KMT2A KPNA1 KPNA2 KPNA4 KPNB1 LAT LCK LUC7L2 LUC7L3 LYAR MACROH2A1 MAPK6 MATR3 MBD3 MBP MCM2 MCM4 MCM5 MCM6 MCM7 MDC1 MDM2 MDM4 MECP2 MED1 MED12 MED17 MED21 MED23 MEF2A MEF2D MEN1 MET MGMT MKI67 MLH1 MORF4L2 MRE11 MRPL10 MRPL11 MRPL12 MRPL13 MRPL14 MRPL15 MRPL19 MRPL2 MRPL23 MRPL24 MRPL3 MRPL32 MRPL37 MRPL38 MRPL39 MRPL4 MRPL40 MRPL41 MRPL42 MRPL44 MRPL45 MRPL50 MRPL51 MRPL52 MRPL55 MRPL58 MRPL9 MRPS28 MRPS9 MSH2 MSH6 MTA1 MTA2 MTA3 MTREX MYB MYBBP1A MYC MYOC MYOD1 NAP1L1 NAP1L4 NAT10 NBN NCBP1 NCOA1 NCOA2 NCOA3 NCOA6 NCOR1 NCOR2 NDUFS1 NEDD8 NELFB NFKB1 NFKB2 NFKBIA NFX1 NIFK NKRF NOLC1 NONO NOP2 NOP56 NOP58 NPM1 NR0B2 NR2C1 NR3C1 NR4A1 NRF1 NRIP1 NSD2 NUB1 NUCLEOLIN NUP107 NUP153 NUP205 NUP214 NUP93 NUP98 NXF1 OS9 PA2G4 PABPC4 PABPN1 PAG1 PAN2 PARP1 PAXIP1 PBRM1 PCBP1 PCBP2 PDCD11 PDGFRB PDS5A PELP1 PES1 PGR PHF5A PHKG2 PIAS1 PIAS2 PIAS3 PIAS4 PIK3CA PIK3R1 PIN1 PKM PLCG1 PLCG2 PLG PLRG1 PMS1 POLA1 POLD1 POLR2A POLR2B POLR2E POLR2H POP1 POT1 POU2F1 PPARG PPARGC1A PPM1G PPP1CA PPP1CB PPP1CC PPP2CA PPP6R3 PRKAA1 PRKACB PRKCB PRKCQ PRKDC PRKN PRMT1 PRMT5 PRP4K PRPF19 PRPF3 PRPF31 PRPF4 PRPF40A PRPF6 PRPF8 PSIP1 PSMD4 PTBP1 PTK2B PUF60 PWP1 PXN PYM1 RACK1 RAD23A RAD23B RAD50 RAD51 RALY RAN RANBP2 RARA RASA1 RBBP4 RBBP5 RBBP6 RBBP7 RBL1 RBL2 RBM10 RBM14 RBM17 RBM25 RBM4 RBM8A RBX1 RCC1 RCOR1 RELA RFC1 RFC2 RFC4 RFC5 RING1 RIPK1 RNF2 RNF4 RNPS1 RPA2 RPL10A RPL10L RPL11 RPL12 RPL13 RPL14 RPL15 RPL17 RPL18 RPL18A RPL19 RPL21 RPL22 RPL23 RPL23A RPL24 RPL27 RPL27A RPL29 RPL3 RPL30 RPL31 RPL32 RPL35 RPL37A RPL38 RPL4 RPL5 RPL6 RPL7 RPL7A RPL8 RPL9 RPLP0 RPLP1 RPLP2 RPN1 RPS10 RPS11 RPS12 RPS13 RPS15A RPS16 RPS17 RPS18 RPS19 RPS2 RPS20 RPS21 RPS23 RPS24 RPS25 RPS26 RPS27 RPS27L RPS28 RPS29 RPS3 RPS3A RPS4X RPS5 RPS6 RPS6KA1 RPS8 RPS9 RPSA RRP12 RRP1B RRS1 RSL1D1 RUNX1 RUNX2 RUVBL2 RXRA RYBP SAFB SAFB2 SAMHD1 SAP18 SART3 SEL1L SELENOS SENP3 SETDB1 SF1 SF3A1 SF3A2 SF3A3 SF3B1 SF3B2 SF3B3 SF3B4 SFPQ SH2B2 SHB SHC1 SIN3A SIN3B SIRT1 SIRT7 SKAP2 SKI SKIL SKP1 SKP2 SLC25A3 SMAD1 SMAD2 SMAD4 SMAD5 SMARCA2 SMARCA4 SMARCA5 SMARCAD1 SMARCB1 SMARCC1 SMARCC2 SMARCD1 SMARCE1 SMC1A SMC4 SMN1 SMU1 SMURF1 SNCA SND1 SNRNP200 SNRNP70 SNRPA SNRPA1 SNRPB SNRPB2 SNRPC SNRPD1 SNRPD2 SNRPD3 SNRPE SNRPF SNRPG SNU13 SNW1 SON SOS1 SOX2 SP1 SP3 SPRY1 SPRY2 SPTAN1 SREK1 SRPK1 SRPK2 SRRM1 SRRM2 SRRT SRSF1 SRSF10 SRSF11 SRSF2 SRSF3 SRSF4 SRSF5 SRSF6 SRSF7 SRSF9 SSB SSBP1 SSRP1 STAT1 STAT3 STAT6 STK4 STRN SUB1 SUMO1 SUMO2 SUMO3 SUMO4 SUPT16H SUPT5H SUV39H1 SUZ12 SYK SYVN1 TADA2A TAF1 TAF15 TAF6 TAF9 TAL1 TARDBP TBP TCERG1 TCF3 TCOF1 TDG TEC TERF2 TERF2IP TERT TFAP4 TGFBR1 TGFBR2 THRA THRAP3 TIAL1 TLE1 TMPO TOP1 TOP2A TOP2B TOPORS TP53BP1 TP53RK TP63 TP73 TPR TRA2A TRA2B TRAF2 TRIM21 TRIM24 TRIM27 TRIM28 TRIM33 TRRAP TSR1 TUBA1A TUBA1C TUBB TUBG1 TUFM U2AF1 U2AF2 UBA2 UBC UBD UBE2D1 UBE2E1 UBE2E3 UBE2I UBE2J1 UBE2L3 UBE2N UBE3A UBE4B UBL4A UBR5 UBTF UHRF1 UHRF2 UIMC1 UPF1 USF1 USP11 USP15 USP39 USP7 UTP14A VAV1 VAV2 VAV3 VCAM1 VCP VDR VIM WBP4 WDR18 WDR5 WRN XAB2 XIAP XPO1 XRCC1 XRCC5 XRCC6 XRN2 YAP1 YBX3 YWHAG YWHAQ YWHAZ YY1 ZAP70 ZBTB16 ZC3H18 ZFR ZHX1 ZMYM2 ZNF326 ZNF638

Column: pone.0130743.s007.xls-Top_5-Unnamed_3
Genes (811): ABCF1 ABL1 ACIN1 ACLY ACTB ACTL6A ACTN1 ADAR ADRB2 AGO2 AHR AIFM1 AIMP2 AIRE AKAP8 AKAP8L AKT1 ALYREF ANAPC7 ANXA1 ANXA7 APBB1 APC APEX1 AR ARID1A ARRB1 ARRB2 ATF2 ATF3 ATM ATR ATXN1 ATXN2L ATXN3 AURKA AURKB AXIN1 BABAM2 BANF1 BARD1 BAZ1B BCAS2 BCL2 BCL3 BCL6 BCLAF1 BLM BMI1 BOP1 BRCA1 BRCA2 BRCC3 BRIX1 BTRC BUB3 C1QBP CAD CALM1 CALR CAMK1 CAND1 CARM1 CASP3 CBL CBX1 CBX3 CBX4 CBX5 CBX8 CCAR2 CCNA1 CCNA2 CCNB1 CCND1 CCNE1 CCT2 CCT4 CCT5 CDC20 CDC27 CDC34 CDC5L CDK1 CDK2 CDK4 CDK5 CDK6 CDK7 CDK8 CDK9 CDKN1A CDKN1B CDKN2A CDT1 CEBPB CFL1 CHD3 CHD4 CHEK1 CHEK2 CHUK CIRBP CLK3 CLNS1A CNBP COP1 COPS2 COPS3 COPS4 COPS5 COPS6 COPS7A CPSF1 CPSF2 CPSF6 CREB1 CREBBP CRK CSE1L CSNK1A1 CSNK1E CSNK2A1 CSNK2A2 CSNK2B CTBP1 CTCF CTNNB1 CUL1 CUL2 CUL3 CUL4B CUL5 DAXX DAZAP1 DCAF1 DDB1 DDB2 DDIT3 DDX1 DDX17 DDX18 DDX20 DDX21 DDX24 DDX3X DDX5 DDX56 DEK DHX15 DHX9 DKC1 DNAJA3 DNMT1 DNMT3A DNMT3B DPF2 DYNLL1 E2F1 E2F4 EBNA1BP2 ECPAS ECT2 EED EEF1A1 EEF1A2 EEF1D EEF1G EFTUD2 EGFR EHMT2 EIF2AK2 EIF2S1 EIF3A EIF3E EIF4A3 EIF5A EIF6 ELAVL1 ELOB ELOC EMD ENO1 EP300 EPAS1 ERCC6 ESR1 ESR2 ETS1 EWSR1 EXOSC10 EZH2 FAF1 FBL FBXO25 FHL2 FLNA FOS FOXO3 FTSJ3 FUBP1 FUS FXR1 FZR1 G3BP1 GADD45A GAPDH GATA1 GEMIN4 GNL3 GPS1 GRB2 GRK5 GSK3B GTF2B GTF2F1 GTF2I GTF3C1 GTPBP4 H1-1 H1-10 H1-2 H2AC20 H2AX H2BC21 H3-3A H3-4 H3C1 H3C14 H4C1 H4C14 H4C16 H4C6 HCFC1 HDAC1 HDAC11 HDAC2 HDAC3 HDAC4 HDAC5 HDAC6 HDAC7 HDAC8 HDAC9 HDGF HDLBP HECW2 HIF1A HIPK2 HMGA1 HMGB1 HNF4A HNRNPA0 HNRNPA1 HNRNPA2B1 HNRNPA3 HNRNPAB HNRNPC HNRNPCL1 HNRNPD HNRNPDL HNRNPF HNRNPH1 HNRNPH2 HNRNPH3 HNRNPK HNRNPL HNRNPM HNRNPR HNRNPU HNRNPUL1 HNRNPUL2 HP1BP3 HSF1 HSPA1A HSPA1B HSPA2 HSPA4 HSPA5 HSPA8 HSPA9 HSPB1 HTT HUWE1 IARS1 IGF2BP1 IGF2BP3 IK IKBKB IKBKG ILF2 ILF3 ING1 ING2 IQGAP1 IRAK1 ITCH JAK2 JUN JUP KARS1 KAT2A KAT2B KAT5 KDM1A KDM5B KHDRBS1 KHDRBS2 KHSRP KMT2A KPNA1 KPNA2 KPNB1 KRT14 KRT18 LMNA LMNB1 LRPPRC LUC7L2 LUC7L3 LYAR LYN MACROH2A1 MAGOH MAP3K7 MAPK1 MAPK14 MAPK3 MAPK8 MAPT MATR3 MBD3 MCM2 MCM3 MCM4 MCM5 MCM6 MCM7 MDC1 MDM2 MDM4 MECP2 MED1 MED12 MED17 MED21 MEN1 MGMT MKI67 MLH1 MMS19 MORF4L2 MRE11 MSH2 MSH6 MTA1 MTA2 MTOR MTREX MYB MYBBP1A MYC MYH9 MYOD1 NAP1L1 NAP1L4 NAT10 NBN NCBP1 NCOA1 NCOA2 NCOA3 NCOA6 NCOR1 NCOR2 NDRG1 NEDD4 NEDD4L NEDD8 NELFB NFE2L2 NFKB1 NFKB2 NFKBIA NIFK NKRF NOLC1 NONO NOP2 NOP56 NOP58 NOS2 NOTCH1 NPLOC4 NPM1 NR0B2 NR2C1 NR3C1 NR4A1 NRF1 NRIP1 NSD2 NSUN2 NUB1 NUCLEOLIN NUDT21 NUMA1 NUP153 NUP214 NUP93 NUP98 NXF1 PA2G4 PABPC1 PABPC4 PABPN1 PAK1 PAN2 PARK7 PARP1 PAXIP1 PCBP1 PCBP2 PCNA PELP1 PES1 PGR PHB1 PHB2 PIAS1 PIAS2 PIAS3 PIAS4 PIN1 PKM PLK1 PLRG1 PML PNN POLA1 POLD1 POLR2A POLR2B POLR2C POLR2E POP1 POT1 POU2F1 PPARG PPARGC1A PPIA PPM1G PPP1CA PPP1CB PPP1CC PPP2CA PPP2R1A PRDX1 PRKAA1 PRKACA PRKACB PRKCA PRKCD PRKCZ PRKDC PRKN PRMT1 PRMT5 PRP4K PRPF19 PRPF3 PRPF4 PRPF40A PRPF6 PRPF8 PSMA1 PSMA2 PSMA3 PSMA4 PSMA5 PSMA6 PSMA7 PSMB1 PSMB2 PSMB3 PSMB4 PSMB5 PSMB6 PSMB7 PSMC1 PSMC2 PSMC3 PSMC4 PSMC5 PSMC6 PSMD1 PSMD10 PSMD11 PSMD12 PSMD13 PSMD14 PSMD2 PSMD3 PSMD4 PSMD6 PSMD7 PSMD8 PSME3 PTBP1 PTEN PTK2 PUF60 PWP1 RACK1 RAD21 RAD23A RAD23B RAD50 RAD51 RAE1 RAF1 RALY RAN RANBP2 RANBP9 RANGAP1 RARA RARS1 RB1 RBBP4 RBBP5 RBBP7 RBL1 RBL2 RBM10 RBM14 RBM25 RBM28 RBM39 RBM4 RBM8A RBMX RBX1 RCC1 RCOR1 RELA RFC1 RFC2 RFC4 RING1 RNF11 RNF2 RNF4 RNPS1 RPA1 RPA2 RPL10L RPL11 RPL23 RPL23A RPL3 RPL35 RPL36 RPL4 RPL5 RPL9 RPLP0 RPN2 RPS10 RPS13 RPS14 RPS15 RPS19 RPS2 RPS24 RPS25 RPS27 RPS27A RPS27L RPS3 RPS3A RPS6 RPS6KA1 RPS7 RPS9 RPSA RRP12 RRP1B RRS1 RSL1D1 RUNX1 RUNX2 RUVBL1 RUVBL2 RXRA S100A9 SAFB SAFB2 SAP18 SART1 SART3 SENP3 SERBP1 SET SETDB1 SF1 SF3A1 SF3A2 SF3A3 SF3B1 SF3B2 SF3B3 SF3B4 SFN SFPQ SIAH1 SIN3A SIN3B SIRT1 SIRT2 SIRT7 SKI SKIL SKP1 SKP2 SMAD1 SMAD2 SMAD3 SMAD4 SMAD5 SMAD7 SMARCA2 SMARCA4 SMARCA5 SMARCAD1 SMARCB1 SMARCC1 SMARCC2 SMARCD1 SMARCE1 SMC1A SMC3 SMC4 SMN1 SMU1 SMURF1 SMURF2 SNCA SND1 SNRNP200 SNRNP70 SNRPA SNRPA1 SNRPB SNRPB2 SNRPC SNRPD1 SNRPD2 SNRPD3 SNRPE SNRPF SNRPG SNU13 SNW1 SON SOX2 SP1 SP3 SPTBN1 SQSTM1 SRC SREBF1 SREBF2 SREK1 SRPK1 SRPK2 SRRM1 SRRM2 SRRT SRSF1 SRSF10 SRSF11 SRSF2 SRSF3 SRSF4 SRSF5 SRSF6 SRSF7 SRSF9 SSB SSRP1 STAT1 STAT3 STAT6 STK24 STK26 STK3 STK4 STUB1 SUB1 SUMO1 SUMO2 SUMO3 SUMO4 SUPT16H SUPT5H SUV39H1 SUZ12 SYNCRIP TADA2A TAF1 TAF15 TAF6 TAF9 TAL1 TARDBP TBL1XR1 TBP TCERG1 TCF3 TCOF1 TDG TERF1 TERF2 TERF2IP TERT TFAP2A TFAP4 THRA THRAP3 TIMM50 TMPO TNFRSF1A TOP1 TOP2A TOP2B TOPBP1 TOPORS TP53 TP53BP1 TP53RK TP63 TP73 TPR TRA2A TRA2B TRAF6 TRIM21 TRIM24 TRIM27 TRIM28 TRIM33 TRRAP TSG101 TSR1 TUBB TXN U2AF1 U2AF2 UBB UBC UBD UBE2D1 UBE2D2 UBE2D3 UBE2E1 UBE2I UBE2L3 UBE2N UBE3A UBQLN1 UBR5 UBTF UBXN1 UCHL5 UHRF1 UHRF2 UIMC1 UPF1 USF1 USP11 USP15 USP39 USP7 UTP14A VCP VDR VHL WDR5 WDR77 WRN XAB2 XIAP XPO1 XRCC1 XRCC5 XRCC6 XRN2 YAP1 YBX1 YBX3 YWHAB YWHAZ YY1 ZBTB16 ZC3H18 ZC3HAV1 ZFR ZHX1 ZMYM2 ZNF326

Column: pone.0130743.s007.xls-Top_5-Unnamed_4
Genes (813): ABL1 ACD ACTB ACVR1 ADGRB1 ADORA1 ADRB2 AFDN AKT1 AKT2 ALB ALOX5 ALYREF AMOT ANK1 ANKRD28 AP2B1 AP2M1 APBB1 APEX1 APOB APOH APP AR ARAP1 ARF6 ARFIP2 ARNT ARRB1 ASH2L ATF2 ATF3 ATF4 ATM ATN1 ATP1A1 ATP4A ATP5F1A ATP6V1B1 ATR ATXN1 ATXN1L AUP1 BAG3 BANF1 BARD1 BBS1 BCL10 BCL6 BCR BMAL1 BMF BMI1 BMPR1B BRCA1 BRCA2 BTF3 BTK BTRC BUD23 CALCOCO2 CALM1 CALR CAMK2A CAND1 CARM1 CASP2 CAV1 CAV3 CBFA2T3 CBL CBLB CBX1 CBX3 CBX5 CBX6 CCDC85B CCNB1 CCND1 CCNDBP1 CCNT1 CCT5 CD2BP2 CD4 CD44 CD59 CD80 CD81 CDC25A CDC37 CDC5L CDC6 CDC73 CDH1 CDK11A CDK2 CDK4 CDK5 CDK6 CDK9 CDKN1A CDKN2A CEBPB CEBPE CEP350 CFTR CHD3 CHD4 CHD7 CHRNA1 CLIC1 CLTC CNBP CNST COG5 COIL COP1 COPB1 COPG1 COPS5 COPS6 COTL1 CPSF1 CPSF6 CREB1 CREBBP CRK CRYAB CSK CSNK1A1 CSNK1E CSNK2A1 CSNK2A2 CSTA CTBP1 CTBP2 CTNNA1 CTNNB1 CTNND1 CUL1 CUL2 CUL3 CUL5 CYLD DAB2 DAG1 DAXX DAZAP2 DDB1 DDIT3 DDX17 DDX3X DDX5 DGKQ DHX15 DHX9 DLG1 DLG3 DLG4 DNAJA3 DNMT1 DNMT3A DNMT3B DTNBP1 DVL2 E2F1 E2F4 ECT2 EDF1 EED EEF1A1 EEF1D EEF1G EGFR EGR1 EHMT2 EIF2AK2 EIF4A3 EIF6 ELAVL1 ELF3 ELK1 ELL ELOB ELOC EP300 EPAS1 EPB41L3 EPS15 ERBB2 ERBB3 ERBB4 ERBIN ERCC3 ESR1 ESRRA EWSR1 EXOC7 EXOSC5 EZH2 EZR FAF1 FANCA FANCM FAS FBL FBXO25 FGFR2 FHL2 FHL3 FLNA FLNB FLOT1 FOS FOXA2 FUBP3 FUS FYN FZR1 GABRB1 GADD45A GATA1 GATA3 GCH1 GEMIN4 GLI3 GLP1R GNA12 GNAI1 GNAI2 GNAI3 GNAQ GNB1 GNB2 GOPC GORAB GPS2 GRB2 GRHL3 GRIP1 GRK2 GRK5 GSK3B GTF2A1 GTF2A1L GTF2B GTF2E1 GTF2I GTF3C1 H1-1 H1-2 H2AC18 H2AC20 H2AX H2AZ1 H2BC21 H3-4 H3-5 H3C1 H3C14 H4C1 H4C16 HCFC1 HDAC1 HDAC11 HDAC2 HDAC3 HDAC4 HDAC5 HDAC7 HDAC8 HDAC9 HECW2 HEYL HIF1A HIPK2 HIPK3 HLA-A HLA-B HLA-C HLA-E HMGA1 HMGB1 HMOX1 HNF4A HNRNPA1 HNRNPC HNRNPD HNRNPF HNRNPH1 HNRNPK HNRNPU HNRNPUL1 HOXA1 HOXA5 HOXA9 HOXB9 HOXC9 HOXD4 HRAS HSF4 HSP90AA1 HSP90AB1 HSP90B1 HSPA1B HSPA4 HSPA8 HSPB2 HSPB8 HTR1A HTT ID2 ID3 IGF1R IGFBP3 IKBKB IKBKG IL1RAP IL4R ILF2 ILK ING5 INTS3 IPO11 IPO13 IQCB1 IRAK1 IRF6 IRF7 IRF9 ISL1 ITCH ITGA4 ITGA7 ITGB1 ITGB2 ITPR3 ITSN1 JAK2 JMJD6 JUN JUNB JUP KAT2A KAT2B KAT5 KCNA5 KCNB1 KCND3 KDM1A KDM5B KEAP1 KHDRBS1 KIT KLF2 KMT2A KPNA2 KPNB1 KRAS KRT1 LATS2 LCK LDB1 LDOC1 LEF1 LMNA LMNB1 LMO2 LRP2 LRP6 LRRK2 LSM7 LYAR MACF1 MAFG MAGEA11 MAGED1 MAGOH MAP3K7 MAPK14 MAPK3 MAPK6 MAPK7 MAPK8 MAPK9 MAX MBD1 MBD3 MBIP MBP MCM10 MCM2 MCM4 MCM6 MCM7 MCRS1 MDC1 MDFI MDM2 MECP2 MED1 MED26 MED28 MED31 MED7 MEF2C MEN1 MEOX2 MGMT MLH1 MLX MMS19 MPDZ MPG MRPL58 MSH2 MSN MSX1 MTA1 MTA2 MTAP MYB MYC MYCBP MYD88 MYOD1 NAA38 NCF1 NCK1 NCOA1 NCOA2 NCOA3 NCOA6 NCOR1 NCOR2 NCSTN NDEL1 NEDD4 NEDD4L NEDD8 NFE2 NFKB1 NFKBIA NFYC NGFR NHERF1 NHERF2 NHLRC1 NKX3-1 NMI NONO NPAS2 NPM1 NR0B2 NR1H2 NR3C1 NR4A1 NR4A2 NR5A1 NRF1 NRIP1 NRL NRXN1 NSD2 NSD3 NSF NUCLEOLIN NUDT21 NUP214 NUP62 NXF1 OGT PABPC1 PAK1 PAN2 PARD3 PARP1 PAX3 PAX6 PAXIP1 PBX1 PCBD1 PCBP1 PCGF2 PCNA PDGFRB PDZK1 PFN1 PHC2 PHF1 PHF5A PIAS1 PIAS2 PIAS4 PIK3R1 PIN1 PKN1 PLAU PLCG1 PML POLA2 POLD1 POLR2A POLR2B POLR2C POLR2D POLR2E POLR2J POLR3D POT1 POU2F1 POU5F1 PPARG PPARGC1B PPIA PPP1CA PPP1CB PPP1CC PPP2CB PPP6R1 PPP6R3 PRKACA PRKAR1A PRKCA PRKCB PRKCD PRKCG PRKCI PRKCZ PRKDC PRMT1 PRMT5 PRMT6 PRMT7 PRNP PRPF19 PRPF3 PRPF40A PRPF8 PSEN1 PSEN2 PSMA3 PSMB2 PSMC3 PSMC5 PSMD4 PTGS2 PTK2 PTK2B PXN PYCARD QKI RAB11A RAB5A RAC1 RAC2 RACK1 RAD1 RAD21 RAD23B RAD51 RAD54B RAD9A RAF1 RAN RANBP9 RAP1A RAPGEF4 RARA RASA1 RB1 RBBP4 RBBP5 RBBP7 RBFOX1 RBL1 RBL2 RBM14 RBM4B RBM8A RBPMS RBX1 RCHY1 RELA RELB RFX2 RFX3 RGS9 RHOA RIPK1 RLIM RNF2 RNF43 RNPS1 RPA1 RPA2 RPS6KA5 RPS6KA6 RPS6KB1 RPSA RUNX1 RUNX1T1 RUVBL1 RUVBL2 RXRA RYBP RYK S100A16 S1PR1 SAP18 SCAND1 SELL SERBP1 SET SETDB1 SF1 SF3A1 SF3A2 SF3B1 SF3B2 SF3B3 SFN SFPQ SGK1 SH3BP4 SH3GL2 SHC1 SIAH1 SIN3A SIN3B SIRT1 SIRT2 SIRT7 SKI SKIL SKP1 SKP2 SLC25A5 SLC3A2 SMAD1 SMAD2 SMAD4 SMAD5 SMAD7 SMAD9 SMARCA2 SMARCA4 SMARCAD1 SMARCB1 SMARCC1 SMARCC2 SMARCD1 SMARCE1 SMC1A SMC3 SMN1 SMURF2 SMYD1 SNAP25 SNAPC1 SNRPD3 SNTA1 SNU13 SNW1 SORBS1 SOX2 SP1 SQSTM1 SRA1 SRC SREBF1 SRPK1 SRPK2 SRRM1 SRRM2 SRSF1 SRY SS18 SSBP3 STAT1 STAT3 STAT5A STAT5B STK24 STUB1 STX1A STXBP1 SUFU SULT1E1 SUMO1 SUMO2 SUMO3 SUPT5H SUV39H1 SUV39H2 SUZ12 SVIL SYK SYNCRIP TAB2 TACR1 TADA2A TAF1 TAF9 TAL1 TAP2 TARDBP TBP TBXA2R TCF12 TCF3 TCF4 TDP2 TERF1 TERF2 TERF2IP TFAP2A TFAP2B TFAP4 TFRC TGFBR1 TGFBR2 TGM2 THRA TINF2 TJP1 TLE1 TLE2 TNFRSF14 TNFRSF1A TNIK TNK2 TOP1 TP53 TP53BP1 TP63 TP73 TRAF2 TRAF3 TRAF6 TRIB3 TRIM23 TRIM28 TRIM33 TRIP13 TRIP6 TRRAP TTN TUBB2A TXN TXNRD1 U2AF1 U2AF2 UBC UBD UBE2D1 UBE2D2 UBE2D3 UBE2E1 UBE2I UBE2L3 UBE3A UBQLN1 UCHL5 UIMC1 UPF1 UPF2 USF1 USP15 USP26 USP39 USP7 UTP14A VAMP2 VAPA VASP VAV1 VAV2 VCP VDR VHL VIM WDR48 WDR5 WDR77 WDR82 XBP1 XPO1 XRCC5 XRCC6 YAP1 YBX1 YES1 YTHDC1 YWHAB YWHAQ YY1 YY1AP1 ZAP70 ZBTB16 ZBTB43 ZBTB9 ZFP36 ZFP64 ZHX1 ZNF212 ZNF24 ZNF423 ZNF446 ZNF473 ZNF496 ZSCAN1 ZZZ3

Column: pone.0130743.s007.xls-Top_5-Unnamed_5
Genes (805): AATF ABCF1 ABRAXAS1 ACD ACTL6A ACTN4 ADAR ADNP ADRB2 AEBP2 AGPAT5 AKAP8L AKIRIN2 ALAS1 ALKBH5 ANAPC16 ANP32A ANP32B ANXA1 APBB1 APEX1 AR ARID1A ARID3A ARID5B ARL2BP ARL3 ARNT ASCC1 ASH1L ASH2L ATF2 ATF3 ATF4 ATF5 ATF6B ATF7IP ATM ATR ATXN1 ATXN2L ATXN3 BABAM2 BAG1 BARD1 BASP1 BAZ1A BAZ1B BCCIP BCL11A BCL3 BCL6 BCLAF1 BCOR BHLHE40 BLM BMAL1 BMI1 BNIP3 BOP1 BRCA1 BRCA2 BRCC3 BRD2 BRD4 BTF3 BYSL CAMK1 CAND1 CBFB CBX1 CBX3 CBX4 CBX5 CBX6 CCAR2 CCNA2 CCNT1 CDC34 CDC42SE2 CDC5L CDC7 CDC73 CDCA2 CDK12 CDK7 CDK9 CDV3 CDYL CEBPB CEBPD CFL1 CHD1 CHD2 CHD3 CHD4 CHD8 CHEK2 CHFR CHRAC1 CHTF18 CIRBP CKS1B CLK3 CLP1 COIL COPS2 COPS3 COPS5 COPS6 CPNE1 CPS1 CPSF1 CPSF2 CPSF6 CREB1 CREBBP CREM CRY1 CSE1L CSTF1 CTBP2 CTCF CTNNBL1 CUL3 CUL4B DAZAP1 DAZAP2 DCAF1 DCAF6 DDB1 DDB2 DDIT3 DDX1 DDX17 DDX18 DDX21 DDX24 DDX27 DDX3X DDX41 DDX42 DDX46 DDX5 DDX56 DEK DHX15 DHX9 DIDO1 DKC1 DMAP1 DNAJB11 DNAJB6 DNAJB9 DNMT1 DNMT3A DNMT3B DPF2 DPY30 DRG1 DUSP11 DYRK1A DYRK1B E2F1 E2F4 E2F6 EED EFTUD2 EGFR EHMT1 EHMT2 EID2 EIF3L ELK1 ELL ELP1 EMD EP300 ERCC2 ERCC6 ESR1 ESR2 ESRRA ETS1 ETV5 ETV6 EWSR1 EXOC8 EXOSC10 EZH2 FANCA FANCD2 FBL FBXO25 FBXO7 FHL2 FIGNL1 FIP1L1 FKBP3 FLYWCH1 FMR1 FNBP4 FOXM1 FUBP1 FUS FXR1 FYTTD1 GADD45A GATA1 GATAD2A GATAD2B GLE1 GLYR1 GMEB1 GNL3 GPS2 GRK5 GTF2A1 GTF2B GTF2E1 GTF2E2 GTF2F1 GTF2H4 GTF2I GTF3C1 GTF3C3 GTF3C4 GTPBP4 H1-1 H1-2 H2AC20 H2AX H2BC21 H3-3A H3-4 H3C1 H3C14 H4C1 H4C14 H4C16 HAUS6 HBP1 HCFC1 HDAC1 HDAC11 HDAC2 HDAC3 HDAC7 HDGF HDLBP HECW2 HELZ HES1 HEXIM1 HINT1 HIPK2 HLTF HMG20A HMGB1 HMGB2 HMGN1 HNRNPA0 HNRNPA1 HNRNPA2B1 HNRNPA3 HNRNPAB HNRNPC HNRNPDL HNRNPF HNRNPH1 HNRNPH2 HNRNPH3 HNRNPK HNRNPL HNRNPM HNRNPR HNRNPU HNRNPUL1 HNRNPUL2 HP1BP3 HSF1 HSF2 HSPA2 HSPA4 HSPA5 HSPA9 HUWE1 IK IKZF2 ILF2 ILF3 ING1 ING2 ING3 INO80C INTS11 INTS2 INTS3 INTS6 IPO11 IPO5 IPO9 IQGAP1 IRF2BP2 IWS1 JDP2 JUNB JUND KANSL1 KAT2A KAT2B KDM1A KDM3A KDM3B KDM4A KDM5A KDM5B KDM5C KEAP1 KHDRBS1 KLF11 KLF13 KLF4 KLF5 KMT2A KMT5A KPNA6 KRR1 KRT18 KRT8 L3MBTL1 LEF1 LIG3 LIN37 LMNB1 LRPPRC LUC7L LUC7L2 LUC7L3 LYAR MACROH2A1 MAFG MAFK MAP2 MAPK6 MATR3 MBD1 MBD3 MBD4 MCM2 MCM3 MCM4 MCM6 MCRS1 MDC1 MDM4 MEAF6 MECP2 MED1 MED12 MED17 MED18 MED20 MED21 MED23 MED24 MED25 MED28 MED4 MED7 MED9 MEF2A MEF2C MEF2D MGA MGMT MGST3 MIDN MIER1 MKI67 MKNK2 MLX MORC3 MORF4L2 MPG MPHOSPH6 MRE11 MSH2 MSH6 MSN MTA1 MTA2 MTA3 MTREX MYB MYBBP1A MYC MYCBP MYCBP2 MYOD1 N4BP1 NAA10 NAA38 NAP1L1 NAP1L4 NBN NCAPD3 NCOA1 NCOA2 NCOA3 NCOA5 NCOA6 NCOR1 NCOR2 NEDD8 NEIL2 NELFB NELFCD NF1 NF2 NFX1 NFYA NFYB NFYC NLK NONO NOP2 NOP56 NOP58 NPAT NR0B2 NR1D2 NR2C1 NR4A1 NR5A1 NRBP1 NRF1 NRIP1 NSD2 NSUN2 NUB1 NUCLEOLIN NUDT21 NUP153 NUP50 NUP62 NUP93 NUSAP1 OGA P3H1 PA2G4 PABPC4 PABPN1 PAPOLA PARK7 PARP1 PBX1 PCBP1 PCGF1 PCGF2 PCGF3 PCGF6 PCNA PDCD5 PDE4DIP PELP1 PER1 PFN1 PGR PHB1 PHB2 PHC2 PHF1 PHF12 PIAS1 PIAS2 PIAS3 PIAS4 PIM1 PIN1 PMS1 PMS2 POLA1 POLD1 POLR1A POLR1C POLR2A POLR2B POLR2C POLR2D POLR2E POLR2H POLR2J POM121 POP1 POT1 POU2F1 PPP1R10 PPP1R12A PPP2R5C PPP4C PPP6R1 PPP6R3 PRAME PRC1 PRDM4 PRIM2 PRKDC PRP4K PRPF19 PRPF3 PRPF39 PRPF40A PRPF6 PRPF8 PSPC1 PTBP1 PTBP2 PTGS2 PUF60 PVR PWP1 QKI RACK1 RAD23A RAD23B RAD50 RAD51 RAD54B RAE1 RANBP1 RANBP3 RARA RASSF1 RAVER1 RB1 RBBP4 RBBP5 RBBP6 RBBP7 RBBP8 RBL1 RBL2 RBM12 RBM14 RBM15 RBM17 RBM23 RBM25 RBM39 RBM4 RBM4B RBMX RCC1 RCOR1 RCOR3 RERE RFC1 RING1 RNF111 RNF14 RNF2 RNF4 RNF8 RNGTT RPA1 RPA2 RPN2 RPP14 RPP30 RPRD1A RPRD2 RPS6KA5 RREB1 RSBN1 RSF1 RSL1D1 RSL24D1 RUNX1 RUNX2 RUNX3 RUVBL1 RUVBL2 RXRA RXRB RYBP SAFB SAFB2 SAMHD1 SAP18 SAP30 SART3 SATB1 SENP1 SENP3 SERBP1 SETD2 SETDB1 SF1 SF3A1 SF3A2 SF3B1 SF3B2 SF3B3 SF3B4 SFPQ SIN3A SIN3B SINHCAF SIRT1 SIRT2 SIRT6 SIVA1 SKI SKIL SLC25A10 SLC30A5 SLTM SLU7 SMARCA2 SMARCA4 SMARCA5 SMARCAD1 SMARCB1 SMARCC1 SMARCC2 SMARCD1 SMARCD3 SMARCE1 SMC5 SMYD3 SNAI1 SNAP23 SNAPC1 SND1 SNIP1 SNRNP200 SNRNP70 SNRPA SNRPA1 SNU13 SNW1 SON SP1 SP3 SPOP SRPK1 SRPK2 SRRM2 SRSF1 SRSF10 SRSF11 SRSF2 SRSF3 SRSF4 SRSF5 SRSF6 SRSF7 SRSF9 SSB SSRP1 STK38 STRN3 SUB1 SUMO1 SUMO2 SUMO3 SUMO4 SUPT16H SUPT5H SUV39H1 SUZ12 SYMPK SYNCRIP TAF1 TAF15 TAF1B TAF2 TAF5L TAF6 TAF7 TAF9 TAL1 TARDBP TBL1XR1 TBP TCERG1 TCF12 TCF3 TCF4 TCF7L2 TCOF1 TDG TDP2 TERF1 TERF2 TERF2IP TFAP2A TFAP2B TFAP2C TFAP4 TFDP1 THRAP3 TIA1 TIMELESS TIMM50 TLE5 TMEM38B TMPO TNFRSF1A TNPO2 TOP1 TOP2A TOPBP1 TOPORS TP53BP1 TP53BP2 TP53RK TPR TPX2 TRA2A TRA2B TRERF1 TRIM21 TRIM23 TRIM27 TRIM28 TRIM32 TRIM33 TRRAP TSG101 TSPYL2 TXNL1 U2AF1 U2AF1L4 U2AF2 UBA2 UBASH3B UBD UBE2I UBE2L3 UBE2T UBE3C UBE4B UBQLN1 UBR4 UBR5 UBTF UHRF1 UHRF2 UIMC1 UNC45A USF1 USP10 USP11 USP15 USP21 USP22 USP28 USP39 UTP14A UTP18 UTP20 VDR WDHD1 WDR33 WDR4 WDR43 WDR5 WIZ WRN WRNIP1 XPO7 XRCC1 XRCC5 XRCC6 YBX1 YBX3 YEATS4 YTHDC1 YY1 YY1AP1 ZBTB14 ZBTB16 ZBTB17 ZBTB2 ZBTB33 ZC3H14 ZC3H18 ZC3HAV1 ZCCHC7 ZEB2 ZFP1 ZFR ZHX1 ZMYM3 ZNF148 ZNF217 ZNF24 ZNF281 ZNF451 ZNF554 ZNF638 ZNF76 ZNF800

Column: pone.0130743.s007.xls-Top_5-Unnamed_6
Genes (807): ABCF1 ACD ACIN1 ACTB ACTL6A ACTR5 ACTR8 ADAR ADRB2 ADRM1 ALYREF ANAPC1 ANAPC10 ANAPC13 ANAPC16 ANAPC2 ANAPC4 ANAPC5 ANAPC7 APBB1 APC APP AR ARID1A ARID1B ASH2L ATF2 ATF3 ATF4 ATM ATR ATXN1 AURKA AURKB BABAM2 BAG3 BARD1 BAZ1B BCAS2 BCL3 BCL6 BLM BMI1 BOP1 BRCA1 BRCA2 BRCC3 BRMS1L BTRC BUB1 BUB1B CAMK1 CAND1 CARM1 CBL CBX1 CBX2 CBX3 CBX4 CBX5 CBX8 CCAR2 CCNA1 CCNA2 CCNB1 CCND1 CCNE1 CCNT1 CDC16 CDC20 CDC23 CDC26 CDC27 CDC5L CDC73 CDK1 CDK4 CDK6 CDK7 CDK8 CDK9 CDKN1A CDKN1B CDKN2A CDT1 CEBPB CENPA CENPU CHAF1A CHD3 CHD4 CHEK1 CHEK2 CKS1B COMMD1 COP1 COPS2 COPS3 COPS4 COPS5 COPS6 COPS7A COPS7B COPS8 CPSF2 CPSF6 CREB1 CREBBP CRK CRYAB CSNK2A1 CSNK2A2 CSNK2B CTBP1 CTCF CTDP1 CTNNB1 CUL1 CUL2 CUL3 CUL4B CUL5 DAXX DCAF1 DDB1 DDB2 DDIT3 DDX1 DDX17 DDX21 DDX3X DDX5 DEK DHX15 DHX9 DKC1 DMAP1 DNMT1 DNMT3A DNMT3B DPF2 E2F1 E2F4 EBNA1BP2 ECPAS EED EEF1A1 EEF1G EEF2 EEF2K EFTUD2 EHMT2 EIF4A3 EIF6 ELAVL1 ELL ELOB ELOC EMD ENO1 EP300 EPAS1 ERCC3 ERCC6 ERCC8 ESR1 ESR2 EWSR1 EXOSC10 EXOSC4 EZH2 FAF1 FANCA FANCD2 FANCG FANCL FANCM FAU FBL FBXO25 FBXO5 FBXW11 FBXW7 FLNA FOS FOXO3 FTSJ3 FUS FZR1 G3BP1 GATAD2A GATAD2B GEMIN4 GNL3 GPS1 GRB2 GRK2 GRK5 GSK3B GTF2B GTF2F1 GTF2H1 GTF2H4 GTF2I GTF3C1 H1-2 H2AC20 H2AX H2AZ1 H2BC21 H3-3A H3-4 H3C1 H3C14 H4C1 H4C16 HCFC1 HDAC1 HDAC11 HDAC2 HDAC3 HDAC4 HDAC5 HDAC6 HDAC7 HDGF HECW2 HIF1A HIPK2 HMGA1 HMGB1 HNF4A HNRNPA0 HNRNPA1 HNRNPA2B1 HNRNPA3 HNRNPAB HNRNPC HNRNPD HNRNPDL HNRNPF HNRNPH1 HNRNPH2 HNRNPH3 HNRNPK HNRNPL HNRNPM HNRNPR HNRNPU HNRNPUL1 HP1BP3 HSF1 HSP90AA1 HSP90AB1 HSPA1A HSPA1B HSPA4 HSPA5 HSPA8 HSPA9 HTT IGF2BP1 IGF2BP3 IK IKBKB IKZF1 ILF2 ILF3 ILK ING1 ING2 INO80 INO80B INO80C INO80D INO80E INTS1 INTS10 INTS3 INTS5 INTS6 ITCH ITGA4 JUN JUNB KARS1 KAT2A KAT2B KAT5 KDM1A KDM5B KHDRBS1 KHDRBS2 KHSRP KMT2A KPNA1 KPNA2 KPNB1 KRT14 LIN54 LIN9 LMNA LSM2 LUC7L3 LYAR LYN MACROH2A1 MAD2L1 MAGOH MAPK1 MAPK14 MAPK3 MAPK8 MAPT MATR3 MBD2 MBD3 MBD3L1 MCM2 MCM3 MCM4 MCM6 MCM7 MCRS1 MDC1 MDM2 MED1 MED10 MED11 MED12 MED13 MED14 MED15 MED16 MED17 MED18 MED19 MED20 MED21 MED22 MED23 MED24 MED25 MED26 MED27 MED28 MED29 MED30 MED4 MED6 MED7 MED8 MED9 MEN1 MLH1 MMS19 MNAT1 MORF4L2 MRE11 MRPL58 MSH2 MSH6 MTA1 MTA2 MTA3 MYBBP1A MYC MYOD1 NAA38 NAP1L1 NBN NBR1 NCBP1 NCOA1 NCOA2 NCOA3 NCOA6 NCOR1 NCOR2 NEDD4 NEDD8 NELFB NFE2L2 NFKB1 NFKB2 NFKBIA NFRKB NFYB NIFK NOLC1 NONO NOP2 NOP56 NOP58 NOTCH1 NPM1 NR2C1 NR3C1 NR4A1 NRF1 NSD2 NSUN2 NUB1 NUCLEOLIN NUDT21 NUP107 NUP214 NUP98 NXF1 PABPC1 PABPC4 PAF1 PAN2 PARK7 PARP1 PAXIP1 PBRM1 PCBP1 PCBP2 PCGF2 PCGF3 PCNA PDS5A PELP1 PGR PHB1 PHC1 PHC2 PHC3 PHF5A PHKG2 PIAS1 PIAS2 PIAS3 PIAS4 PIN1 PLK1 PLRG1 PML PNO1 POLD1 POLR1C POLR2A POLR2B POLR2C POLR2D POLR2E POLR2F POLR2G POLR2H POLR2J POLR2K POLR2L POMP POT1 POU2F1 PPARG PPARGC1A PPP1CA PPP1CB PPP1CC PPP2CA PPP2R1A PRDX1 PRKDC PRKN PRMT1 PRMT5 PRP4K PRPF19 PRPF3 PRPF31 PRPF4 PRPF40A PRPF6 PRPF8 PSMA2 PSMA4 PSMA6 PSMB10 PSMB8 PSMC2 PSMC3 PSMC4 PSMC5 PSMC6 PSMD1 PSMD10 PSMD11 PSMD12 PSMD13 PSMD14 PSMD2 PSMD3 PSMD4 PSMD5 PSMD7 PSMD8 PTBP1 PTPN11 PTTG1 PUF60 PYM1 QKI RACK1 RAD21 RAD23A RAD23B RAD50 RAD51 RAE1 RALY RAN RANBP2 RARA RB1 RBBP4 RBBP5 RBBP7 RBL1 RBL2 RBM10 RBM14 RBM25 RBM39 RBM4 RBM8A RBMX RBX1 RCOR1 RELA RFC1 RFC2 RFC4 RING1 RNF11 RNF2 RNF20 RNF40 RNPS1 RPA1 RPA2 RPL10 RPL10A RPL10L RPL11 RPL12 RPL13 RPL14 RPL15 RPL17 RPL18 RPL18A RPL19 RPL21 RPL22 RPL23 RPL23A RPL24 RPL27 RPL27A RPL29 RPL30 RPL31 RPL32 RPL37A RPL38 RPL4 RPL5 RPL6 RPL7 RPL7A RPL8 RPL9 RPLP1 RPLP2 RPS11 RPS12 RPS13 RPS15A RPS16 RPS17 RPS18 RPS19 RPS2 RPS20 RPS21 RPS23 RPS24 RPS25 RPS26 RPS27L RPS28 RPS29 RPS3 RPS3A RPS4X RPS5 RPS6 RPS8 RPSA RRP1B RRS1 RSL1D1 RUNX1 RUNX2 RUVBL1 RUVBL2 RXRA RYBP S100A9 SAFB SAP18 SAP30 SART1 SART3 SERBP1 SET SETDB1 SF1 SF3A1 SF3A2 SF3A3 SF3B1 SF3B2 SF3B3 SF3B4 SF3B5 SFPQ SIN3A SIN3B SIRT1 SIRT2 SIRT7 SKI SKIL SKP1 SKP2 SMAD1 SMAD2 SMAD3 SMAD4 SMAD5 SMAD7 SMARCA2 SMARCA4 SMARCA5 SMARCAD1 SMARCB1 SMARCC1 SMARCC2 SMARCD1 SMARCD2 SMARCE1 SMC1A SMC3 SMN1 SMURF2 SND1 SNRNP200 SNRNP70 SNRPA SNRPA1 SNRPB SNRPB2 SNRPC SNRPD1 SNRPD2 SNRPD3 SNRPE SNRPF SNRPG SNU13 SNW1 SON SOX2 SP1 SP3 SREBF1 SREBF2 SREK1 SRPK1 SRPK2 SRRM1 SRRM2 SRSF1 SRSF10 SRSF11 SRSF2 SRSF3 SRSF4 SRSF5 SRSF6 SRSF7 SRSF9 SSB SSRP1 STAG2 STAT1 STAT3 STN1 SUMO1 SUMO2 SUMO3 SUPT16H SUPT3H SUPT5H SUV39H1 SUZ12 SYNCRIP TADA2A TADA3 TAF1 TAF10 TAF13 TAF15 TAF4 TAF5 TAF6 TAF8 TAF9 TAF9B TAL1 TARDBP TBP TCERG1 TCF3 TERF1 TERF2 TERF2IP TFAP4 TFDP1 TFPT TGFBR1 THOC2 THOC6 THRA THRAP3 TINF2 TLE1 TOP1 TOP2A TOP2B TOPBP1 TP53 TP53BP1 TP53RK TP63 TP73 TPR TRA2A TRA2B TRIM24 TRIM27 TRIM28 TRIM33 TRIP4 TRRAP TSR1 TXNL1 U2AF1 U2AF2 UBC UBD UBE2C UBE2D1 UBE2D2 UBE2D3 UBE2I UBE2L3 UBE3A UBL4A UBQLN1 UCHL5 UHRF1 UHRF2 UPF1 USF1 USP11 USP15 USP22 USP39 USP7 UTP14A VCP VDR VHL WBP4 WDR5 WDR77 WRN XAB2 XPO1 XRCC1 XRCC5 XRCC6 YAF2 YBX1 YBX3 YWHAE YWHAG YWHAQ YY1 ZBTB16 ZBTB7A ZNF326 ZWINT
